Paper: PMC7982650 (part 27 of 45)
Source: Rummagene, which extracts columns of genes from supplementary tables. Genes are given as human symbols even where the study used another organism, and not in the table's order.

Column: Data_Sheet_2.xlsx-Table_S7-Unnamed_2
Caption: (Ishigaki et al., 2020). The details of the two GWAS data are provided in **Supplementary Table 1**  Click here for additional data file
Genes (1931): A2ML1, AAGAB, ABCA1, ABCB9, ABCC10, ABCC3, ABCC9, ABCD2, ABHD17C, ABHD2, ABHD3, ABHD8, ABI1, ABI3BP, ABLIM1, ABR, ACACB, ACADM, ACADS, ACADVL, ACAP2, ACBD4, ACBD7, ACKR3, ACO2, ACOT11, ACOT6, ACOX2, ACP5, ACP6, ACSBG1, ACSF2, ACSS1, ACSS3, ACTA2, ACTR1A, ADAM12, ADAM33, ADAMTS3, ADAMTSL3, ADAMTSL4, ADAMTSL5, ADCY2, ADCY8, ADCY9, ADCYAP1R1, ADD3, ADGRA3, ADGRB3, ADGRG1, ADGRL3, ADHFE1, ADIRF, ADM, ADORA2B, ADPRHL1, ADRA1A, ADRA2A, ADRB1, AEBP1, AFF1, AGBL4, AGFG2, AGL, AGT, AHCYL1, AHCYL2, AHDC1, AHNAK, AIFM3, AK1, AK3, AK4, AK8, AKAP1, AKR1C1, AKR1C3, AKT3, ALAD, ALDH1A1, ALDH1L1, ALDH2, ALDH7A1, ALK, AMOTL1, AMZ2, ANGPT1, ANGPTL4, ANK2, ANKDD1A, ANKFN1, ANKFY1, ANKMY2, ANKRD2, ANKRD6, ANKRD9, ANKZF1, ANO5, ANO6, ANO8, ANTXR1, ANTXR2, ANXA11, AP1S3, AP4M1, AP4S1, APBA2, APC, APC2, APCDD1, APIP, APLF, APLNR, APOE, APOL6, AQP1, AQP4, AQP6, ARFGAP1, ARHGAP10, ARHGAP26, ARHGAP31, ARHGAP32, ARHGAP39, ARHGAP42, ARHGAP5, ARHGEF10L, ARHGEF12, ARHGEF17, ARHGEF26, ARHGEF3, ARHGEF4, ARHGEF40, ARID1A, ARL3, ARMC12, ARMC2, ARMC3, ARMH1, ARNT2, ARRB1, ARSJ, ARVCF, ASAP1, ASAP2, ASAP3, ASB18, ASB3, ASPH, ASPNAT, ASRGL1, ASTN1, ASTN2, ATG7, ATN1, ATOH8, ATP13A2, ATP13A4, ATP13A5, ATP1A2, ATP1A4, ATP1B2, ATP2B2, ATP2B4, ATP8B2, ATP9A, ATPAF1, ATPSCKMT, ATXN2, ATXN3, AUTS2, AXL, B3GALT5, B3GAT2, B3GLCT, B4GALNT4, B4GALT5, BAALC, BAG3, BAIAP2, BAIAP3, BARX2, BBOX1, BCAN, BCAR3, BCAS4, BCAT2, BCKDHB, BCL2, BCL6, BCO1, BCR, BEND7, BHLHE40, BHMT2, BICC1, BIRC7, BMAL1, BMP7, BMPR1A, BMPR1B, BNC2, BOC, BRCA1, BRINP1, BRINP3, BSDC1, BSG, BTBD2, C10orf105, C14orf132, C16orf89, C19orf18, C19orf44, C1D, C1QL1, C1QTNF1, C1QTNF8, C1R, C1RL, C1S, C1orf198, C1orf21, C1orf54, C1orf87, C20orf96, C22orf31, C2CD2, C2CD4A, C2orf72, C3orf70, C4A, C4B, C5orf22, C5orf63, C6orf118, C6orf62, C8orf34, CA12, CA8, CAB39L, CABIN1, CABLES1, CACHD1, CACNA1C, CACNA2D3, CACNB2, CADPS2, CAMK1D, CAMK2B, CAMK2G, CAMKK1, CAMTA1, CAMTA2, CANT1, CAP2, CAPN1, CAPN2, CAPN5, CAPS, CARD19, CARMIL1, CASC3, CASKIN1, CASP7, CASQ1, CASTOR1, CBARP, CC2D1A, CC2D2A, CCDC141, CCDC169-SOHLH2, CCDC170, CCDC190, CCDC191, CCDC198, CCDC40, CCDC57, CCDC6, CCDC8, CCDC80, CCDC85A, CCL2, CCN1, CCN4, CCNJL, CCNL2, CCS, CD109, CD38, CD44, CD81, CD82, CDC14A, CDC42EP4, CDCA7, CDH10, CDH11, CDH2, CDH20, CDH23, CDH24, CDH4, CDHR3, CDIP1, CDK14, CDK5RAP1, CDK9, CDKL3, CDR2, CDYL2, CECR2, CELF1, CELF2, CEP112, CEP126, CEP170B, CEP250, CEP350, CEP85L, CERS6, CFAP107, CFAP126, CFAP210, CFAP43, CFAP44, CFAP46, CFAP54, CFAP69, CFAP70, CFAP90, CFAP91, CFAP96, CGNL1, CH25H, CHD2, CHD9, CHDH, CHI3L1, CHI3L2, CHL1, CHN1, CHPF, CHPT1, CHRD, CHST1, CHST12, CHST15, CHST6, CHST9, CIART, CIB1, CIBAR1, CIMAP3, CIZ1, CKB, CKMT2, CLCF1, CLDN10, CLEC16A, CLIC4, CLIP1, CLTCL1, CLU, CLUH, CLYBL, CMBL, CMTM4, CMYA5, CNGA3, CNIH3, CNN3, CNOT12, CNTFR, CNTN1, CNTNAP3B, COL11A1, COL12A1, COL16A1, COL21A1, COL22A1, COL23A1, COL24A1, COL27A1, COL4A1, COL4A2, COL5A3, COL6A1, COL6A2, COL8A1, COLEC12, COPZ2, COQ8B, COQ9, COTL1, CP, CPAMD8, CPE, CPEB4, CPLX3, CPNE1, CPNE5, CPNE8, CPSF4, CPSF7, CPT1A, CPXM2, CRABP1, CRACD, CRADD, CRB1, CRB2, CRELD1, CRIP2, CRISPLD1, CRKL, CRY2, CSDC2, CSF1, CSGALNACT1, CSRNP1, CSRP1, CST3, CSTPP1, CTBP1, CTBP2, CTDSPL, CTF1, CTIF, CTNNA2, CTNND2, CTSH, CTTN, CX3CL1, CXCL14, CYCS, CYFIP2, CYP11A1, CYP21A2, CYP26B1, CYP4F11, CYP4F12, CYP4F3, CYRIA, CYSTM1, DAAM1, DAAM2, DAG1, DAGLA, DAO, DAPK1, DARS1, DBF4B, DBI, DBX2, DCAKD, DCDC1, DCDC2, DCHS2, DCLK1, DCLK2, DDAH1, DDIT4, DDIT4L, DDR1, DDR2, DDX17, DENND2B, DENND4A, DFFA, DGKB, DGKG, DGKZ, DGLUCY, DHRS3, DHX58, DIAPH3, DIO2, DISP3, DKK3, DLG5, DLGAP1, DMAP1, DMGDH, DMPK, DNAAF11, DNAAF4, DNAAF9, DNAH5, DNAH7, DNAI4, DNAJA2, DNAJC18, DNALI1, DOCK7, DOK5, DPF3, DPP10, DPP6, DPP7, DPP9, DPY19L1, DPY19L3, DPYSL3, DRC1, DRC11, DRC4, DRC8, DRC9, DRD4, DST, DTNA, DTX1, DTX3, DYNC2H1, DYNC2I2, DYNC2LI1, DYRK3, DZIP1, E2F3, EAF2, EBF1, EBF4, ECE1, ECEL1, ECHDC2, ECM2, ECRG4, EDNRB, EEF2K, EFCAB3, EFCAB6, EFEMP1, EFEMP2, EFHC1, EFNA5, EGF, EGFR, EGLN3, EHBP1, EHD2, EHHADH, EHMT2, ELMO2, ELMOD1, ELMOD2, ELN, ELOVL2, EMC3, EMILIN1, EML3, EML6, EMP1, EMP3, EMX2, ENHO, ENKD1, ENKUR, ENO1, ENO3, ENPP5, ENSA, ENTPD2, ENTREP1, EPB41L5, EPCIP, EPHB3, EPHX1, EPOR, EPS15L1, ERBB2, ERBB4, ERI3, ESRRA, ESRRG, ETNK2, ETNPPL, ETV1, ETV4, EVC, EVC2, EXOC7, EXPH5, EYA1, EYA2, EYA4, EZR, F2R, F2RL1, F2RL2, F3, F5, FADS2, FADS3, FAH, FAHD2B, FAM107A, FAM135A, FAM135B, FAM13A, FAM151A, FAM162A, FAM167A, FAM168A, FAM171A1, FAM171B, FAM181A, FAM181B, FAM227A, FAM78B, FAM81B, FAM89A, FANK1, FAP, FARP1, FAS, FAT1, FAT3, FBLN1, FBXL17, FBXL7, FBXO17, FBXO2, FBXO42, FCGRT, FGD6, FGF11, FGF2, FGFR1, FGFR3, FGFRL1, FGGY, FIBIN, FIGN, FJX1, FKBP10, FLRT2, FLYWCH2, FMN2, FNBP1, FNBP1L, FNDC3B, FOS, FOXB1, FOXJ1, FOXO1, FOXO3, FRMD6, FRMPD2, FRY, FSTL1, FSTL3, FSTL5, FTO, FUT9, FXYD1, FXYD3, FYN, FZD3, FZD7, GABBR1, GABRA2, GABRB1, GABRD, GABRG1, GADD45B, GADD45G, GALNT15, GALNT18, GALNT3, GALNT8, GAN, GAREM1, GAREM2, GAS2L1, GASK1A, GASK1B, GATD1, GBP1, GBP2, GDF11, GDF7, GEM, GFAP, GFPT2, GFRA2, GGT5, GHR, GINS3, GIT1, GJA1, GJB6, GLDC, GLG1, GLI1, GLI2, GLI3, GLIS2, GLIS3, GLUD1, GLUL, GLYR1, GMNN, GMPR, GNA12, GNA13, GNA14, GNG12, GNPDA2, GOLGA6L9, GOLGA7B, GOLIM4, GORASP1, GPAM, GPC1, GPC5, GPC6, GPD2, GPM6A, GPR137B, GPR3, GPR37L1, GPR75-ASB3, GPRC5B, GPRC5C, GPSM1, GPT, GPT2, GRAMD1B, GRAMD1C, GRAMD2A, GRAMD2B, GREB1, GRHL3, GRIK3, GRIK4, GRIK5, GRIN2C, GRINA, GRK3, GRK4, GRTP1, GSDMC, GSE1, GSN, GSTM2, GSTM5, GSTT2B, GTF2H1, GYG1, GYS1, HACD3, HADHB, HAGHL, HAP1, HAS2, HDAC10, HDAC7, HDHD3, HEATR4, HEPACAM, HEPN1, HES1, HEY1, HIF1A, HIF3A, HILPDA, HIVEP1, HIVEP2, HK1, HKDC1, HMBOX1, HMGB1, HMGCLL1, HNF4G, HOMER2, HOPX, HORMAD2, HPCAL4, HPSE2, HRH1, HS2ST1, HS3ST3B1, HS6ST1, HSBP1L1, HSCB, HSD17B14, HSDL2, HSPA13, HSPB1, HSPB6, HSPB8, HVCN1, ICA1L, ICAM1, ID2, ID3, ID4, IDH2, IER5L, IFFO2, IFI27L1, IFRD1, IFT122, IFT140, IFT172, IFT38, IFT43, IGDCC3, IGDCC4, IGFBP5, IGFBP7, IGSF11, IGSF23, IGSF5, IL17D, IL17RB, IL17RC, IL20RA, IL33, IMMP2L, INHBA, INHBB, INPPL1, INTU, IQCE, IQCH, IQCK, IQUB, IRAG1, IRF2BPL, IRS2, IRX1, IRX2, IRX3, IRX5, ISLR, ITGA3, ITGA6, ITGA7, ITGB4, ITGB5, ITGB8, ITGBL1, ITIH5, ITM2C, ITPKA, ITPKB, ITPKC, ITPR1, ITPR2, ITPRID1, ITPRID2, ITSN1, JAKMIP1, JAM2, JARID2, JDP2, JOSD1, JPH2, JUN, JUNB, KALRN, KANK1, KANK2, KAT2A, KAT2B, KATNAL2, KATNIP, KBTBD11, KBTBD12, KCNA2, KCNA5, KCNC4, KCND2, KCND3, KCNE4, KCNH2, KCNJ10, KCNJ16, KCNJ3, KCNMA1, KCNN2, KCNN3, KCNQ4, KCTD1, KCTD13, KCTD15, KDELR1, KDM3A, KIAA0319, KIAA0930, KIAA1217, KIAA1614, KIAA1671, KIAA1755, KIAA1958, KIF1B, KIF24, KIF7, KIFC2, KITLG, KLC4, KLF12, KLF15, KLHL25, KLKB1, KNDC1, KREMEN1, KY, L2HGDH, LAMA1, LAMA4, LAMA5, LAMB2, LAMC1, LASP1, LCA5L, LCAT, LCN12, LCNL1, LDB2, LDHB, LDLRAD4, LFNG, LGALS3, LGI1, LGI4, LGR4, LGR6, LHFPL6, LIFR, LIMK2, LIN7A, LIX1, LMNA, LMNTD1, LMO3, LONP2, LOXL1, LOXL2, LOXL4, LPCAT3, LPIN1, LPP, LRAT, LRCH4, LRFN4, LRIG1, LRIG3, LRP1, LRP1B, LRP4, LRRC23, LRRC27, LRRC3B, LRRC8A, LRRC9, LRRIQ1, LRRN1, LRRN2, LRSAM1, LRTM1, LSAMP, LSMEM1, LTBP1, LTBP3, LTF, LUZP2, LYPD6, LYVE1, MACF1, MAFG, MAGI3, MALRD1, MAML2, MAN1C1, MAP2K2, MAP3K14, MAP3K19, MAP3K20, MAP3K5, MAP3K6, MAP4, MAP9, MAPK10, MAPK11, MAPK12, MAPK4, MAPK8IP2, MAPKAPK5, MAPT, MARK3, MARK4, MARVELD1, MASP1, MAST4, MAT2A, MATN2, MAX, MBOAT2, MCC, MCL1, MCRIP2, MDFIC, MED12L, MEGF10, MEGF6, MEGF9, MEIS2, MEOX2, MERTK, METRN, METTL26, METTL2B, MFAP3L, MFAP4, MFHAS1, MGAT4C, MGLL, MGST1, MICA, MICALL2, MIDN, MINK1, MKLN1, MKNK2, MKX, MLC1, MMD2, MMUT, MN1, MNT, MOB1B, MOGAT1, MOK, MORN1, MOV10, MPV17, MRAS, MRGPRF, MRO, MRPS11, MRPS6, MSI1, MSI2, MSRA, MSRB3, MST1, MSX2, MT1E, MT1F, MT1G, MT1H, MT1HL1, MT1M, MT1X, MT2A, MT3, MTHFD2, MTMR12, MTSS2, MTTP, MXD4, MXI1, MXRA8, MYBPC1, MYL3, MYLK, MYO10, MYO5C, MYOM1, MYOM2, MYORG, NAA11, NADK2, NAV2, NAV3, NCAN, NCEH1, NCKAP1, NCLN, NCOA1, NCOA2, NCS1, NDNF, NDRG2, NDRG4, NDUFAF1, NDUFB6, NDUFS2, NEBL, NECAB2, NEDD4L, NEIL1, NEK11, NEK6, NELFCD, NEO1, NFAT5, NFATC1, NFATC4, NFIA, NFIB, NFIC, NFKB2, NFU1, NHSL1, NIBAN2, NID1, NIM1K, NIPSNAP1, NIPSNAP2, NISCH, NKAIN3, NKAIN4, NMB, NME5, NME9, NMT1, NNMT, NOD1, NOG, NOL3, NOL4, NOTCH1, NOTCH2, NOTUM, NPAS2, NPAS3, NPEPL1, NPEPPS, NPHP1, NPL, NPNT, NQO1, NR1D1, NR2E1, NR2F1, NR2F2, NR3C2, NRBP2, NRCAM, NRG3, NRP2, NRXN1, NSMF, NSUN5, NSUN7, NT5C2, NT5DC3, NT5E, NTM, NTN1, NTN5, NTNG1, NTRK2, NTRK3, NTSR2, NUCB2, NUDT3, NUDT4, NUDT6, NUMB, NUMBL, NUP188, NUPR1, NWD1, NYAP1, OBSL1, ODAD3, ODF2, OGDH, OGFRL1, OLFM2, OPLAH, OR6J1, OSBPL11, OSBPL6, OSGIN2, OSMR, OTOS, OTX1, OTX2, P2RY1, P2RY14, P2RY2, P3H4, P4HA1, P4HA2, PABPC1L, PABPN1, PACRG, PACS1, PALLD, PALM, PAM, PAMR1, PAPLN, PAPPA, PARD3, PARD3B, PARP10, PARP3, PARP6, PARVA, PATJ, PAWR, PAX3, PAX6, PBX1, PBXIP1, PC, PCDH17, PCDH7, PCDHB9, PCED1B, PCP4, PCSK4, PCSK5, PCTP, PDE3A, PDE4DIP, PDE7B, PDGFRB, PDLIM3, PDLIM4, PDLIM5, PDLIM7, PDP1, PDPN, PDZRN3, PDZRN4, PEBP4, PER1, PER2, PEX11A, PFKFB2, PFKFB3, PFKL, PFKP, PGAM2, PGCKA1, PGD, PGGHG, PGM1, PHC1, PHF21B, PHKG1, PHYHD1, PHYHIPL, PID1, PIF1, PIGL, PIK3C2A, PIPOX, PIRT, PITPNC1, PITPNM2, PITRM1, PKD1, PKDCC, PKIA, PKM, PKNOX2, PLA2G5, PLA2G6, PLCB1, PLCB4, PLCD1, PLCD3, PLCE1, PLCG1, PLCH1, PLCXD3, PLD2, PLEC, PLEKHA5, PLEKHA6, PLEKHA7, PLEKHG1, PLEKHH3, PLIN1, PLIN4, PLIN5, PLK5, PLOD2, PLPP3, PLSCR4, PLTP, PLXNA2, PLXNA4, PLXNB1, PLXNB2, PMP2, PNISR, PNMA1, PNMT, PNPLA2, PNPLA6, PNPLA7, PODN, POFUT3, POGLUT3, POLM, POLR3A, POLR3H, PON1, PON2, PON3, POR, POU2AF3, POU3F1, POU3F2, POU6F2, PPARA, PPARGC1A, PPDPFL, PPFIA1, PPFIA2, PPFIA3, PPIC, PPIL6, PPM1K, PPM1L, PPP1R16A, PPP1R1A, PPP1R1B, PPP1R3C, PPP1R3D, PPP1R3G, PPP1R42, PPP1R7, PPP2CB, PPP2R1B, PPP2R2B, PPP2R5A, PPP4R4, PRCP, PRDM16, PRDM5, PRDX6, PREX2, PRICKLE2, PRKAG2, PRKCA, PRKD1, PRKG1, PRKN, PRLHR, PRMT7, PROB1, PRODH, PRPH, PRR16, PRR5, PRR5-ARHGAP8, PRRT1, PRRT3, PRRX1, PRTG, PRXL2A, PSAP, PSAT1, PSD2, PSD3, PSD4, PSMD13, PSMF1, PSMG4, PSORS1C1, PTCH1, PTCH2, PTH1R, PTPN13, PTPN14, PTPN20, PTPN3, PTPN9, PTPRZ1, PTTG1IP, PXDN, PYCR1, PYGB, PYGM, PYGO1, PYROXD2, QPRT, QTRT1, RAB31, RAB34, RAB6B, RAD9A, RAMP1, RANBP3L, RAPGEF3, RAPGEFL1, RARG, RARRES2, RASD1, RASGEF1A, RASL12, RASSF8, RASSF9, RAVER2, RBM38, RBM46, RBMS3, RBPMS, RCN1, RDH10, REPS1, RERGL, RETREG2, REV3L, RFNG, RFTN1, RFX2, RFX3, RFX4, RGL1, RGL2, RGL3, RGMA, RGR, RGS20, RGS22, RGS6, RGS7, RGS9, RHBDD3, RHBDF1, RHBDL1, RHBDL3, RHCG, RHEB, RHOB, RHOBTB2, RHOBTB3, RHOC, RHOJ, RHOQ, RHPN1, RHPN2, RIC8B, RIDA, RIMKLB, RIPOR2, RLBP1, RND2, RNF121, RNF150, RNF182, RNF19A, RNF19B, RNF214, RNF24, ROBO3, RORA, RORB, RORC, RPE65, RRAD, RREB1, RSPH3, RSPO2, RUBCN, RUFY3, RUNX1T1, RXRA, RYR1, RYR3, S100A1, S100A10, S100A13, S100A2, S100A6, S1PR1, S1PR3, SAFB2, SALL2, SALL3, SAMD11, SAMD4A, SASH1, SAT2, SBSPON, SCAMP4, SCARA3, SCD5, SCRIB, SDC2, SDC3, SDC4, SDS, SEC14L1, SEC14L2, SEC24C, SEC61A1, SELENBP1, SELENOO, SEMA3D, SEMA3E, SEMA4B, SEMA6D, SERINC2, SERPINA5, SERPINE2, SERPING1, SERPINH1, SERPINI2, SESN2, SESN3, SETD5, SFRP2, SFRP5, SFTPD, SFXN5, SGSM2, SH2B1, SH3BGR, SH3BP2, SH3GL2, SH3PXD2B, SHC2, SHISA5, SHISA6, SHISA9, SHROOM3, SIDT1, SIPA1L1, SIRPA, SIX5, SLC12A4, SLC13A5, SLC14A1, SLC15A2, SLC15A5, SLC16A11, SLC16A9, SLC18B1, SLC1A2, SLC1A3, SLC1A4, SLC1A5, SLC20A2, SLC22A3, SLC22A5, SLC22A6, SLC24A4, SLC25A18, SLC25A25, SLC25A29, SLC25A33, SLC25A35, SLC25A48, SLC26A5, SLC27A1, SLC27A5, SLC28A3, SLC29A2, SLC29A4, SLC2A10, SLC2A4, SLC30A1, SLC35D4, SLC35G2, SLC37A1, SLC38A1, SLC39A11, SLC39A12, SLC39A13, SLC39A14, SLC3A2, SLC41A1, SLC43A1, SLC44A2, SLC44A3, SLC47A2, SLC4A4, SLC51B, SLC66A2, SLC6A1, SLC6A11, SLC6A9, SLC7A10, SLC7A11, SLC7A2, SLC9C2, SLCO1C1, SLITRK5, SLMAP, SMAD1, SMAD3, SMAD9, SMARCA2, SMARCA4, SMARCAL1, SMARCD2, SMARCD3, SMG5, SMIM8, SMO, SMOC1, SMOX, SMTN, SMYD3, SNAP25, SNAPC1, SNCAIP, SND1, SNED1, SNN, SNORC, SNRNP70, SNTA1, SNTB1, SNURF, SNX21, SNX31, SNX33, SNX7, SOCS2, SOD2, SOD3, SORBS1, SORBS3, SORCS2, SOX13, SOX2, SOX21, SOX5, SOX6, SOX9, SPACA6, SPACDR, SPAG1, SPAG17, SPAG8, SPARC, SPARCL1, SPATA17, SPATA20, SPATA3, SPATC1, SPATS2L, SPEG, SPHK1, SPIRE1, SPOCK2, SPPL2B, SPRED2, SPRING1, SPRY2, SPRY4, SPTAN1, SPTBN4, SPX, SREBF1, SRGAP1, SRGAP3, SRM, SSBP2, SSBP4, SSC5D, SSPN, ST6GALNAC2, ST7, ST8SIA1, STAC2, STARD13, STARD3, STAT3, STC2, STEAP1, STEAP3, STIM1, STK17A, STK32A, STK33, STK35, STK36, STK40, STOM, STON1-GTF2A1L, STON2, STOX1, STUM, STXBP4, STXBP5, SUGCT, SULF1, SULT1C4, SUN1, SUPV3L1, SYBU, SYDE2, SYNE1, SYNGAP1, SYNM, SYNPO2, SYPL2, SYT17, SZT2, TAB2, TAF1C, TAFA5, TAPBP, TBC1D1, TBC1D10A, TBC1D13, TBC1D9B, TBX6, TCAF1, TCAP, TCEA3, TCF7L1, TCF7L2, TCTN1, TEAD1, TEAD3, TEF, TEKT1, TENM3, TENM4, TESK2, TEX2, TEX9, TFAP2C, TFCP2L1, TGFB2, TGFBR3, TGIF1, TGM5, THBS2, THBS4, THRB, THSD7A, TIMP3, TIMP4, TKT, TLCD1, TLE1, TLE3, TMBIM1, TMC1, TMCO1, TMCO4, TMEM132A, TMEM132E, TMEM150C, TMEM176A, TMEM178B, TMEM216, TMEM220, TMEM221, TMEM222, TMEM232, TMEM238L, TMEM245, TMEM38A, TMEM67, TMIE, TMOD1, TMPRSS3, TMPRSS5, TMT1A, TMT1B, TMTC1, TNC, TNFAIP6, TNFRSF1A, TNFSF14, TNIK, TNRC6A, TNRC6B, TNS2, TNXB, TOB1, TOGARAM2, TOM1L2, TOX, TP53, TP53BP2, TPCN1, TPD52L1, TPD52L2, TPM1, TPM2, TPST1, TRAF3IP2, TRAK1, TRDN, TRIB2, TRIM47, TRIM66, TRIM8, TRIM9, TRIO, TRIP10, TRIP6, TRMT9B, TRNAU1AP, TRPM3, TRPM4, TRPS1, TSC22D2, TSC22D4, TSHZ2, TSPAN12, TSPAN33, TSPOAP1, TST, TTC12, TTC21A, TTC23, TTC28, TTC34, TTC4, TTC8, TTLL9, TTN, TTPA, TTYH1, TUB, TUBA1C, TUBB2B, TUBGCP2, TULP3, TXLNB, UBA7, UBAC1, UBC, UBE2G2, UBE2I, UBR4, UBR5, UBTD1, UBXN10, ULK1, ULK4, UNC80, UNG, UPP2, USP2, USP36, USP49, USP53, UST, UTRN, VANGL2, VASN, VAV2, VAV3, VCAM1, VCL, VEGFA, VEGFB, VEGFC, VGLL4, VIM, VPS28, VPS53, VSIR, VWA3A, VWA3B, WASF3, WDFY2, WDR31, WDR48, WDR49, WDR5, WDR6, WFS1, WHR1, WIPF2, WLS, WNK2, WNT3, WNT7A, WNT9B, WWC1, WWOX, WWTR1, XPR1, YAP1, YARS1, YBX2, YBX3, YY1AP1, ZBBX, ZBTB16, ZBTB20, ZBTB7C, ZC3H12C, ZDHHC1, ZDHHC18, ZDHHC5, ZFAND5, ZFHX2, ZFP2, ZFP36L1, ZFP36L2, ZFYVE21, ZHX2, ZHX3, ZIC1, ZMIZ1, ZNF155, ZNF19, ZNF217, ZNF273, ZNF296, ZNF334, ZNF385A, ZNF395, ZNF423, ZNF462, ZNF516, ZNF521, ZNF589, ZNF703, ZNF736, ZNF777, ZNRF3, ZSCAN5A, ZSWIM4, ZSWIM5, ZSWIM7, ZSWIM8, ZXDC
